Paper: PMC10349078
Source: Rummagene, which extracts columns of genes from supplementary tables. Genes are given as human symbols even where the study used another organism, and not in the table's order.

Column: 41467_2023_39856_MOESM1_ESM.pdf-19-Gene
Caption: TransformerCPI20, CPI-GNN**1**  Supplementary information
Genes (20): ARL2, EPRS1, ABCC9, TAOK3, POLE, ITPR1, LRRK2, ABCA1, FBP1, ABCC5, ARF1, ITPR3, EIF2AK4, CHAT, ITPR2, ACACB, ABCC8, UTRN, HTT, C3

Column: 41467_2023_39856_MOESM1_ESM.pdf-20-Gene
Caption: TransformerCPI20, CPI-GNN**1**  Supplementary information
Genes (20): ATM, MAP3K1, ARL2, HSD17B3, ARF1, F8, LRRK2, NUCB1, FBP1, ALK, KCNH8, ITPR3, ABCA1, ITPR2, C4A, ACACB, ABCC5, ABCC8, HDAC4, ITPR1

Column: 41467_2023_39856_MOESM1_ESM.pdf-21-Gene
Caption: TransformerCPI20, CPI-GNN**1**  Supplementary information
Genes (15): GAK, MST1R, PLD1, ALK, MAST1, DGKZ, ITPR1, ROS1, ARL2, C4A, FBP1, MYLK, LIG1, ARF1, ITPR3

Column: 41467_2023_39856_MOESM1_ESM.pdf-22-Gene
Caption: TransformerCPI20, CPI-GNN**1**  Supplementary information
Genes (20): ROS1, EDNRA, KDM5D, C3, MAP3K9, MAP3K1, EPRS1, GAK, STK10, C4A, STK3, ARF1, DNMT1, PLK2, MAST1, ITPR2, TYK2, ITPR1, ALK, ABCC8
